Paper: PMC5940653
Gene lists read by software from the paper's tables and supplementary files (Rummagene). Names were converted to human gene symbols, whatever the organism studied; row order is not kept.

Column: 41375_2017_4_MOESM3_ESM.xlsx-page_1-Supplementary_Table_1_Raw_data_of_the_percent_inhibition_for_251_kinases_by_0_1_µM_of_PRN371
Caption: PRN37**1**  Supplementary Table 1
Genes (182): BTK, CAMK4, NEK1, MELK, PIM3, NEK9, LCK, PRKACB, RPS6KA6, ZAP70, MST1R, CLK1, MAPK10, PLK1, MAP2K2, HIPK3, NUAK1, MARK3, ROCK2, PRKD1, DAPK1, SLK, NEK2, JAK2, PAK5, NEK7, FES, MAP4K4, PAK3, SPHK2, FGFR2, PTK2, PLK4, MARK4, MAP4K2, MYLK2, MKNK2, PAK1, PASK, PLK3, PRKD2, INSRR, PTK6, DYRK2, AKT1, DDR2, SGK2, AKT3, ROCK1, ABL1, LIMK1, INSR, MARK1, NTRK3, MINK1, STK26, CLK4, PTK2B, HASPIN, MAP4K5, SIK2, TNK2, DYRK1A, MAPK3, TSSK1B, PRKG1, NDRG1, TAOK3, STK24, MAPK9, MAPKAPK5, PAK4, SRPK2, MUSK, MET, PKN2, CSF1R, KDR, SRMS, PKN1, MERTK, FRK, DYRK4, TYRO3, GRK6, PRKG2, BRAF, BRSK2, BRSK1, MAP2K1, TEC, HIPK4, CHEK1, FGFR3, PAK2, ROS1, FGR, CAMK2G, BLK, SGK3, STK16, STK3, HIPK2, CAMK2A, FLT4, SPHK1, PRKCZ, JAK1, TAOK2, MST1, RPS6KA2, RPS6KB2, SYK, RIPK2, EGFR, DYRK1B, AXL, PDK1, LATS2, FYN, CHEK2, RPS6KA1, AKT2, TYK2, PRKX, STK10, EIF2AK3, TTK, TNIK, MAPK8, DAPK3, IRAK1, SGK1, MTOR, TEK, HCK, PRKD3, NTRK1, LTK, RPS6KA5, TBK1, DCLK2, IGF1R, RPS6KA4, KIT, ALK, CDK5, JAK3, CSK, SRPK3, RAF1, NEK6, CLK3, RPS6KA3, SRPK1, DYRK3, NTRK2, IRAK4, PIM2, CAMK1D, HIPK1, MKNK1, TSSK2, FER, ITK, CAMK2D, CDK7, PAK6, MAPKAPK3, FLT1, CDK2, SRC, TXK, CAMK2B, FGFR4, RET, MAPK1, BMX, STK25, CDK1, FGFR1, CLK2
